Paper: PMC3483307
Gene lists read by software from the paper's tables and supplementary files (Rummagene). Names were converted to human gene symbols, whatever the organism studied; row order is not kept.

Column: pone.0048091.s004.docx-0-Gene
Caption: with a set of sense/antisense primers (CyberGene AB, Sweden) for all target genes (see **Table S2**)  Primer sequences used for RT-PCR validation of differentially expressed genes and syndecan-1. (DOCX)  Click here for additional data file
Genes (20): SRGN, ETS1, LUM, LRRC7, IL33, SULF1, EPYC, GPC6, SULT1B1, FBLN5, IL6, FN1, SULT1E1, GAPDH, INHBA, SDC1, ADAMTS5, PDGFRA, SLAMF7, TNXB

Column: pone.0048091.s006.docx-0-FC_1
Caption: them were downregulated. Furthermore, IL33, IL6 and IL8 were more than 10 fold enhanced (**Table S4**)  Selected functional categories affected by syndecan-1 overexpression. Genes are grouped by using GO terms. FC = fold changes, all differences correspond to q≤0.05.(DOCX)  Click here for additional data file
Genes (63): ADAM23, TGFBR2, BMPR2, VEGFA, ADAM2, VEGFB, SGSH, SULT1A2, TGFB2, MMP15, SULT1A1, SRGN, SULT1B1, PRG2, LUM, HS2ST1, PDGFC, NRG4, NRP1, CCN2, BDNF, ACVR1B, SULT1E1, ADAM18, EGF, TGFBR1, EPYC, MMP24, PRG4, HS6ST1, PTK7, INHBA, HSPG2, NRP2, PDGFRA, ARSA, TGFB3, NTF3, TIMP3, CSPG4, BGN, SDC2, DCN, LIF, VEGFC, ARSJ, EGFR, MMP16, ADAMTS5, MDK, SULT1A3, IGF1R, BMPR1A, KDR, SULF1, HBEGF, GPC3, FGF18, FGFR2, GPC6, TYMP, BMP1, PDGFRB
